Paper: PMC12890104
Gene lists read by software from the paper's tables and supplementary files (Rummagene). Names were converted to human gene symbols, whatever the organism studied; row order is not kept.

Column: pone.0341968.s008.docx-1-QN; pone.0341968.s009.docx-1-QN
Genes (6): C4A, C2, C7, C5, C3, C6
